Paper: PMC9656288
Source: Rummagene, which extracts columns of genes from supplementary tables. Genes are given as human symbols even where the study used another organism, and not in the table's order.

Column: cells-11-03337.nxml--Group
Caption: ubiquitylation interactomes showed that some DUBs specifically associated with either transient or stable proteins (**Table 1**)  List of deubiquitinases (DUB) identified in the midbody ubiquitylation interactomeCommonUSP5EIF3FUSP9YUSP39Transient-specificUSP54USP4Stable-specificUSP7USP10USP36USP9X
Genes (10): USP54, EIF3F, USP5, USP9Y, USP9X, USP39, USP36, USP10, USP4, USP7
